Gene lists read by software from the paper's tables and supplementary files (Rummagene). Names were converted to human gene symbols, whatever the organism studied; row order is not kept.

Genes (67): ACTA2 BMP3 BMPR1A BMPR2 COL11A2 COL21A1 COL5A1 DKK2 ELFN2 FGF1 FGF14 FLRT2 FLRT3 FN1 FNDC3A FNDC4 FOXO1 FOXO3 FRS3 FZD3 FZD4 GAREM1 GSK3B HGF HYOU1 IGF1 IL10 IL6ST IRS1 ITGA1 ITGA2 ITGA5 ITGA8 ITGB8 MAP2K7 MAP3K4 MAPK10 MAPK14 MAPK8IP3 MAPKAPK3 MMP13 MMP16 PDGFRA PDK1 PDK4 PDPK1 PPARG PPARGC1B ROR1 SHH SIX1 SMAD2 SMAD5 SMAD9 SMURF2 SNAI1 TAB2 TAB3 TGFBR1 TGFBR2 TGFBR3 TGIF2 TRAF3 VEGFB VEGFC WNT2B WNT3A
Column: 41598_2022_Article_23723.nxml--Gene_symbol
Caption: TargetScan (http://www.targetscan.org) predicted 161**3**  The genes involved in EMT/fibrosis pathway, which were predicted to be targeted and regulated by miR-27a. The genes are sorted based on their targeting scoreROR1PPARGFLRT3ACTA2VEGFCSMAD9PDK4FRS3MMP16BMPR2DKK2PDPK1TAB3COL21A1MAP3K4VEGFBSMAD5ITGA8SMURF2PDK1PDGFRAFGF14FOXO1FNDC4IRS1ITGA2ELFN2WNT3ASNAI1FLRT2WNT2BGAREMTGFBR1FZD3FGF1MAPK10TGFBR3IL10GSK3BHGFMAP2K7MAPK8IP3MMP13TRAF3ITGB8FN1PPARGC1BMAPK14HYOU1ITGA1FZD4IL6STFNDC3ASIX1COL5A1MAPKAPK3BMPR1ATAB2SHHBMP3IGF1FOXO3TGIF2ITGA5COL11A2SMAD2TGFBR2

Paper: PMC9640682
